Gene lists read by software from the paper's tables and supplementary files (Rummagene). Names were converted to human gene symbols, whatever the organism studied; row order is not kept.

Genes (63): DLGAP2 LRMDA GRIK2 TBXAS1 SNX27 TIAM2 PTPRN2 HIPK2 DPP10 PRKG1 RAB3C IGF2BP3 MARCHF1 TCERG1L TENM4 SLC25A23 SP7 PTH2 GSG1L COLEC12 SGSM1 MUC8 ZFPM2 COL13A1 MCM10 FRMD3 ANKS1B CTNNA3 TMPRSS3 CNST RORA SAMD5 BIN1 C8B NBEA TP63 MAP3K9 WDR70 LUZP2 RAB27A CEMIP RASGRF2 MDGA2 RBFOX1 RGS22 MAML2 OPCML TFCP2L1 KANK1 EPB41L3 ZNF385D SORBS2 CERS4 CNTN6 DENND4A SPATA13 DHDH DLC1 IL5RA COBL KLF12 FOCAD IGF1R
Column: mmc2.xlsx-Supp_Table_S9-Unnamed_4

Genes (98): CTNNA3 DCDC2C CHST15 LUZP2 MSR1 COL13A1 DUSP6 LRRN1 PIK3C3 CSMD1 GRIN3A ANKS1B LY86 TENT5A CEMIP IRX1 PCDH7 MCM10 IL5RA GSG1L OPCML RORA SH2D4A IGF2BP2 FHIT CRIM1 UNC5D FAM181B SOX9 LRMDA ZFPM2 KANK1 MARCHF1 MATN1 ZNF385D CLYBL DPP10 PTPRN2 SEMA5A XYLT1 RNF186 POM121L12 KLF12 CDHR3 RBFOX1 GADL1 MDGA2 DLGAP2 TFCP2L1 ZFP42 NBEA SLC35G4 MC4R PCDH9 TIAM2 MECOM ZNF608 ACO1 PBX1 CDH11 PRKG1 TBXAS1 JAG1 NPS FAXC TXLNB KCNK10 MED27 SPOCK3 IGFBP3 CLNK FSHR GFRA2 CNTN6 CFAP95 DAOA PRKCQ GRIK2 CXADR SORBS2 EPC1 TENM4 CLEC2L GFRA1 HS3ST3B1 PLXNA2 TENM3 EPB41L3 GDF6 DLC1 PAX3 CEP162 C8B MED13L COLEC12 PCDH15 TMEM132C GRAMD2B
Column: mmc2.xlsx-Supp_Table_S9-Unnamed_12

Paper: PMC12554030
